Paper: PMC7734189
Source: Rummagene, which extracts columns of genes from supplementary tables. Genes are given as human symbols even where the study used another organism, and not in the table's order.

Column: fgene-11-586376.nxml--Primer
Caption: was performed in triplicate. The primer sequences used in this study were listed in **Table 1**  Quantitative real time PCR primersNameNLRP12CDKN2ASTX4RAB27AHSF1AURKBBTG-2PHLDA3E2F1NSMFMSX1TPT1ERP29MT1FADGRB1β-actin
Genes (14): ADGRB1, AURKB, CDKN2A, E2F1, ERP29, HSF1, MSX1, MT1F, NLRP12, NSMF, PHLDA3, RAB27A, STX4, TPT1
